Source: Rummagene, which extracts columns of genes from supplementary tables. Genes are given as human symbols even where the study used another organism, and not in the table's order.

Genes (14): BPGM, DIPK2B, FSTL3, GOT1, IDUA, JCHAIN, KRT74, LY6H, NPDC1, QDPR, RCN3, SCRG1, SF3A1, TCN2
Column: 13287_2023_Article_3410.pdf-6-Symbol

Paper: PMC10357744
